Paper: PMC12612923
Gene lists read by software from the paper's tables and supplementary files (Rummagene). Names were converted to human gene symbols, whatever the organism studied; row order is not kept.

Column: ao4c11639.nxml-3-gene
Genes (5): BAX, BCL2, CDK1, CYCS, GAPDH
